Paper: PMC11648250
Source: Rummagene, which extracts columns of genes from supplementary tables. Genes are given as human symbols even where the study used another organism, and not in the table's order.

Column: mmc1.pdf-2-RNPS1
Genes (5): GPATCH8 ACTG1 ACIN1 LUC7L3 PNN

Column: mmc1.pdf-3-Unnamed_0
Genes (5): SAP18 RNPS1 ACIN1 GAPDH PNN

Column: mmc2.xlsx-Sheet1-Unnamed_5
Genes (161): AKR1A1 FKBP10 CLDN15 RTN3 TUT4 GCDH SKIC8 THUMPD2 CORO6 TMEM163 CASP8 CENPT MATR3 ATAT1 TRMT2A KIF7 ATXN2L FMR1 RNFT2 CYB561A3 TRAF4 ZNF714 ANKHD1 BBS1 MTERF4 ZNF142 RNF167 MEF2C CDK20 OCEL1 RPL7L1 MINDY1 ZNF232 SELENOW ARFIP2 TTC36 GPHRB BDH2 CEP192 PLPP5 FRMPD4 INTS11 DMAP1 CDK5RAP3 PPIL2 PHKB UBAP2L MYL6B COQ6 PAN2 IFT22 TRA2A PSMD2 R3HDM1 SUPT20H SLC25A10 THOC2 PDCD4 SFPQ FCSK RPL22L1 ADGRG6 ACSL4 TEFM ALG3 NISCH GBX1 TACC2 MTCL1 SLC25A39 ACAD10 SYTL1 MLST8 GGPS1 HOXB6 AGRN AP1G1 ERCC2 TRIM16 LTO1 HSD11B2 ZFP30 SETD6 MED14 PRKAA1 ZNF707 PXN DVL3 SLC27A3 ATP2C1 ZNF589 DCAF11 ZNF736 DFFB RIBC1 ZNRF1 ANKHD1-EIF4EBP3 RNFT1 SEMA4G ELP5 C14orf93 ANKS3 GUK1 MECOM SLC44A5 MBD1 ABHD17A CCDC107 LLGL2 IPPK PUS7 ENAH DRC4 GBA2 CD320 PDCD6IP TMEM25 PISD DPH2 PLCD3 SIRT2 ERFE RNF19B SEH1L RPS6KB2 DMTF1 PARP1 ALKBH6 ZNF35 EXOSC2 CAPN10 RPLP0 UNC119 BBS2 HINFP FAM219B FOXRED1 ZNF346 EXOSC9 TARBP1 CSKMT JAM2 TUBE1 EIF2B4 MED24 CFAP298 NME4 CSNK1E LZTR1 BRD1 PGAP2 NAGPA TRMT1 BABAM1 DECR2 EIF2B5 FGFR3 DHDDS NPAS2 REX1BD LDAF1

Column: mmc2.xlsx-Sheet1-Unnamed_6
Genes (163): GPHRB TMEM25 SUPT20H DFFB FKBP10 UBAP2L SLC25A10 ATP2C1 BRD1 CASP8 SEMA4G ZNF707 TMEM163 ENAH BBS1 FMR1 AGRN FCSK LDAF1 DHDDS PDCD4 INTS11 CORO6 SKIC8 FAM219B PARP1 CYB561A3 IPPK EXOSC2 OCEL1 ALG3 COQ6 LTO1 HOXB6 ANKS3 CDK20 CSKMT C14orf93 DECR2 PAN2 CCDC107 FRMPD4 RNFT1 EIF2B4 PLCD3 ACSL4 AP1G1 CLDN15 ACAD10 REX1BD LLGL2 IFT22 MYL6B TUT4 SELENOW SLC25A39 DRC4 NISCH ELP5 MINDY1 MATR3 BDH2 PLPP5 MEF2C DCAF11 MTCL1 RNFT2 PPIL2 CENPT CSNK1E RPL22L1 TTC36 ATXN2L TUBGCP5 SLC27A3 MBD1 LZTR1 SYTL1 CFAP298 RIBC1 MTERF4 ZNF35 NPAS2 GUK1 CEP192 ARFIP2 TRMT1 TRAF4 PSMD2 ERFE TACC2 ZNRF1 MECOM RPS6KB2 ZNF589 SETD6 CDK5RAP3 BABAM1 ZNF736 ERCC2 PRKAA1 CAPN10 PISD RPL7L1 TRA2A RTN3 ADGRG6 GCDH PHKB TEFM DMTF1 GBX1 ANKHD1 UNC119 DCAF5 ZNF142 PGAP2 GBA2 PUS7 MED24 SIRT2 KIF7 AKR1A1 NME4 R3HDM1 BBS2 RPLP0 MLST8 ZNF714 ATAT1 TARBP1 JAM2 THOC2 HINFP RNF167 SLC44A5 GGPS1 ANKHD1-EIF4EBP3 EXOSC9 RNF19B NAGPA FGFR3 SEH1L HSD11B2 DPH2 ZFP30 PXN TRMT2A DMAP1 CD320 DVL3 PDCD6IP ZNF346 FOXRED1 ALKBH6 ABHD17A MED14 SFPQ ZNF232 TRIM16 THUMPD2 TUBE1 EIF2B5

Column: mmc2.xlsx-Sheet1-Unnamed_13
Genes (148): GGA1 PIK3R1 HELLS MSLN SLC25A51 PRMT5 NELFCD AMHR2 FBLIM1 GADD45G SNTB2 TUG1 VAMP2 UBA5 GON4L SELENOO POLR2J2 LIG4 FAM227B PPIL3 CD46 MTMR3 COL25A1 DNASE1L1 KHNYN TIMM17B SCRN3 ZNF518B COPB1 NFX1 MTCL3 TRAK1 ACIN1 SLC26A6 POLRMT ZNF655 NOL8 ODF2 CFAP251 GALT NEIL1 SACK1H ZBED11 DCAF11 HM13 ANTKMT NPIPB5 BMF C6orf141 REXO5 PTGR2 SNX24 SHMT2 H2AC6 ATXN2L NCOA3 STARD3 CTSA C5orf22 RMND5B ALMS1 HEMK1 ZNF397 MMP24OS BABAM1 ACAA2 THTPA SH3RF2 CALD1 FBXW5 NCKIPSD ZBTB45 TMA16 IKBKB NAA80 ZNRF1 TCP11L1 FAHD2A C18orf21 CDK18 LAMB2 TSEN54 HEY1 ZBTB48 BCS1L PACRGL PSMA4 TIA1 SRPK1 SETDB2 HEXA SPSB3 DPH2 LMX1B TTC31 TMEM94 NUDT7 UBE2I MAPK7 CCDC74B EDEM2 PSMD9 MUTYH RBBP4 SCARB1 FDXR SPG7 OGFOD3 GHDC FAM111A CDK16 MCTS2 TMEM132A PKM RNPS1 UGGT1 RABGGTA C2orf42 UHRF2 FGF9 ZNF607 USP24 ATG4B MSANTD4 SIGMAR1 CHTF18 CEP164 WDR4 TSPAN17 GVQW3 MDC1 GPSM1 ANKRD6 GTPBP3 MYL5 FKBP10 SDR39U1 ZNF277 SNX19 ERBB2 SEMA4G PRKAA2 SEC23B KLHL24 TM9SF4 CCDC82 HYAL3 BIRC6

Column: mmc2.xlsx-Sheet1-Unnamed_14
Genes (142): BABAM1 THTPA SPG7 OGFOD3 C5orf22 PIK3R1 TCP11L1 FKBP10 H2AC6 UHRF2 HYAL3 SRPK1 ZNF397 TSEN54 CEP164 MUTYH ANKRD6 MTCL3 FAM111A RMND5B GPSM1 HEMK1 MTMR3 RBBP4 ATG4B FAM227B SDR39U1 CALD1 HEXA PRKAA2 SLC26A6 CDK18 IKBKB PSMA4 MDC1 MSANTD4 SNTB2 PACRGL SNX24 SLC25A51 UBE2I RNPS1 TMA16 TUG1 NELFCD C6orf141 NCOA3 VAMP2 EDEM2 ACIN1 KLHL24 ZBED11 GHDC TSPAN17 NFX1 WDR4 SEMA4G UBA5 FGF9 PKM FDXR ALMS1 GGA1 SNX19 NCKIPSD ERBB2 PPIL3 MYL5 HM13 ZNF655 GALT TIMM17B DNASE1L1 COL25A1 ANTKMT LMX1B C18orf21 AMHR2 SCRN3 BCS1L ODF2 CFAP251 ZBTB45 FAHD2A ZBTB48 SH3RF2 FBLIM1 FBXW5 TTC31 PSMD9 ZNF277 LAMB2 BMF SEC23B POLR2J3 KHNYN CDK16 TMEM132A CHTF18 MSLN DCAF11 POLR2J2 LIG4 CD46 STARD3 POLRMT CTSA SPSB3 TRAK1 TIA1 HELLS BIRC6 SACK1H SHMT2 GADD45G ATXN2L PTGR2 SETDB2 TM9SF4 UGGT1 SIGMAR1 GON4L NUDT7 C2orf42 TMEM94 GTPBP3 SCARB1 ZNF518B USP24 NOL8 CCDC74B CCDC82 PRMT5 HEY1 COPB1 MAPK7 ZNF607 NEIL1 DPH2 RABGGTA ZNRF1 ACAA2

Column: mmc2.xlsx-Sheet1-Unnamed_21
Genes (30): DRG1 ABCD4 ELMOD3 MACROH2A1 WBP1 FGFR2 WDR44 PSME3IP1 SLC25A48 NPIPB5 RPUSD3 PIGF GAPVD1 FANCA ACAD10 FGFR3 MARK3 MDH2 RBM23 MTERF4 ISYNA1 TTF2 TBC1D1 NPIPA6 TMEM175 XPNPEP1 INO80B SFI1 SFXN2 FAHD2A

Column: mmc2.xlsx-Sheet1-Unnamed_22
Genes (29): XPNPEP1 FANCA MACROH2A1 TMEM175 PIGF RPUSD3 WDR44 PSME3IP1 GAPVD1 WBP1 SFI1 MDH2 ACAD10 ISYNA1 FAHD2A DRG1 ELMOD3 SFXN2 SLC25A48 MTERF4 MARK3 STRADA TBC1D1 RBM23 TTF2 ABCD4 FGFR2 FGFR3 INO80B

Column: mmc2.xlsx-Sheet1-Unnamed_29
Genes (496): TIMM50 FDXR ACAD8 XRN1 RABL2B PIGO CCDC142 PISD ZNF26 NLRX1 GUSB IAH1 TRMT2A INTS11 LMBR1 STARD3 FASTK LPCAT3 PTPRM ACTR1B DCAF4 HDAC7 CXCL16 GORASP1 NECAB3 ACSF2 TSC2 NFX1 WDR73 OS9 GSDMB MSTO1 SLC7A6 RPS6KL1 CCHCR1 TUG1 CDK16 ALDH16A1 XRRA1 CSTPP1 BEND4 CAPN7 AURKAIP1 BLZF1 PAN2 SHPRH ACADVL NRBP2 RBM6 CYTH2 ZNG1B TRNT1 SLC35F5 QRICH1 UFD1 MIB2 BRIP1 ATXN2L MCM3AP MADD KNTC1 RCCD1 ERAL1 ZNF383 MBD1 XRCC6 JMJD7 PTGR2 GATD1 LZTR1 ARHGEF17 TOR2A SACK1H MICAL1 FOXJ3 UNKL DNAH14 TRAIP ATP5F1E SRRM5 IPO4 HACL2 GEN1 PLD3 TRIM73 KIF7 PRPF39 TRIM16 PKD1 POMT1 RPS6KB2 TMEM25 ERBB2 ARHGAP32 U2AF1L4 MBD4 NOP9 TM7SF2 FRA10AC1 RPL28 CASKIN2 ANTKMT RNF181 BLTP2 SLC5A6 AP4B1 CDK5RAP3 CR2 ING4 C15orf40 GFUS GLS FLOT1 HEMK1 NFATC4 ANAPC11 CDC16 CELSR2 BORCS8 MAP3K6 SDR39U1 NBEAL2 YIPF3 ROBO3 ISOC2 IGHMBP2 SCLY BAZ2A TXNDC15 TTLL4 DUS4L CTDSPL DECR2 SUN1 BSN PARP1 SLC39A7 ATAT1 RBM45 CNOT3 SLC37A4 COL25A1 DMAP1 YDJC VPS51 WDR91 BTNL9 POLD1 CORO1A AACS GPS2 CTNNBIP1 L3HYPDH NPB CEP170 CALCOCO1 KRIT1 RMND5B RPS25 CSNK1E MAP2K7 ABCB6 CZIB MED24 NEURL4 SKIC2 HLA-E SCAND1 RASSF7 NAPRT NPHP3 KRABD3 SLX4 TROAP GAA ZNF318 HECTD1 SPIN2B VPS13D MC1R MIER1 RANGRF RABL6 QKI ZNF576 RNASEH2A LRRC14 ISYNA1 CIAO1 RDH5 ACBD4 FAHD2A PAXX CCS EGFL8 GBA2 NUCLEOLIN LSM8 HSF4 MEGF8 SULT1A3 TUBGCP6 ZWINT SPAG9 DALRD3 RPS15 NAA10 TUBE1 GHDC ARPC1B NDOR1 RESF1 MYO9B DDX39A CAD FBXL6 RPLP0 AADAT CHDH SPSB3 MYL6 GIGYF1 JMJD7-PLA2G4B RPLP2 PSMD2 ANKZF1 C19orf25 CCDC107 COQ8B ADGRG6 AP1G2 PLXNB1 TCP1 TAF1A CSNK1D ABCD4 CRELD2 MAN2C1 ASIC3 HCFC1 ALG9 RPS17 METTL25B TCP11L1 IL18BP ZNF266 ACOT9 EIF4A2 JUP NDUFS2 DHX8 EXOSC2 TMEM132A RBM3 SSB UBE2C ZNF251 EEF1B2 HDGFL2 SLC25A39 ARMC5 PGGHG PIEZO1 LTO1 FGFR3 LRP3 RFX5 SAC3D1 ERCC3 THUMPD2 WDR90 HGS MAPK12 PYCR2 HMOX2 AMDHD2 CCDC136 DCXR LTB4R2 PALD1 RECQL4 HDAC10 TTC14 POGK NOP2 MARCHF6 SRRM2 ZMIZ2 SH2B1 NME4 PFDN6 HAUS5 WASHC4 SYVN1 CEP170B OSBP2 NIT1 SLC30A3 EED TMEM94 ICAM5 ENKD1 THOC2 NPHP4 PTOV1 CAPN15 ANKHD1 FLII TRMT13 C17orf58 CLK1 CC2D1B TCEA2 TNFRSF1A CNOT11 SGSM3 STX4 ORMDL3 LAMB2 BBS2 DLX4 MAPDA PLSCR3 ARHGAP4 ZNF707 ASPM RPL36 MRPL55 FBXW7 PFKM ATG9A THYN1 UBA5 CHKB C1orf122 ARMCX3 ZNRF1 VPS13B NUP85 WDR11 SCML1 AUP1 ARHGDIA C6orf141 WRAP53 RAB3GAP1 MTMR3 FCSK CD55 LRRCC1 CFAP251 SRRM1 WDR62 SLX1A WHR1 MITD1 CEP164 TUBB3 CUL9 SLC33A2 DENND4B ZNF692 CENPT FDPS TONSL NHSL3 NME3 MTX1 CLUH TTC36 HIRIP3 ULK3 TLCD5 RPL10A SMC4 EEF2K ESRP2 POT1 BRD2 HINT2 FUBP1 FBXW5 DPH2 PITPNM1 PDCD2 GALT SCRN2 ZNF550 AKT1 SUGP2 COQ6 GPR153 DEK HNRNPL P2RX4 C21orf58 RHPN1 PSMD9 STK25 HINFP MAT2A DMTF1 ETHE1 SMPD2 EIF2B5 PTPDC1 TAF1C ABHD11 PLEKHA7 ZRANB2 FNBP1L EME2 C1orf198 RPL13A SLC75A1 CSDC2 UBA52 GPAA1 B4GALT7 LARGE2 B4GALNT4 ZNG1E SMIM7 ALKBH6 ANKHD1-EIF4EBP3 CSPG4 NT5C TEPSIN ARSA PSRC1 RTL5 TMTC4 DOK3 GGCX HPS3 DUS3L PHF6 MTA2 NDST2 RPRD1A METTL26 H6PD STING1 GPHRB SORBS3 PNKP UPF3A NCKAP5L ZNF566 ENGASE RFNG DFFA DYNC2I2 PPIL2 RHOT2 HOXC4 NDUFA10 TYK2 GLG1 HERC2 CHTF18 UCK1 NISCH POLR2C GPATCH4 WSB1 RREB1 ENTPD6 HEXA IFRD2 INTS2 TRABD POP5 PPM1M TARBP1 DERL3 RFXANK PMPCB ELP5 MSLN MCOLN3 VPS13A PTGES3L-AARSD1 CCDC57 ACAP3 ACAD11 MRPS22 MPST SIGMAR1 ARFGAP2 IGFLR1 LTB4R SCARB1 DDX41 PSMB4 STUB1

Column: mmc2.xlsx-Sheet1-Unnamed_30
Genes (498): GAA IFRD2 ALDH16A1 YDJC POGK AURKAIP1 FAHD2A PTPDC1 MCOLN3 QKI PHF6 TUBGCP6 CHKB PNKP SRRM5 ANKZF1 NUCLEOLIN NCKAP5L DUS3L SYVN1 RECQL4 CIAO1 MIER1 BEND4 FASTK ESRP2 NDST2 GUSB HOXC4 ENGASE ZNF692 DMAP1 RFXANK HEXA RPL10A RPLP0 FNBP1L MYL6 AP4B1 CC2D1B GPHRB ERBB2 C1orf122 TRIM73 PSRC1 INTS11 MSLN UBA5 SORBS3 ACAD11 ANTKMT ABCB6 RBM6 RNF181 UBE2C BAZ2A FOXJ3 AUP1 SIGMAR1 RPLP2 U2AF1L4 GPS2 PPIL2 ZMIZ2 HGS CDK16 JMJD7-PLA2G4B EXOSC2 PISD RANGRF BSN TUG1 TRMT13 IL18BP TRABD P2RX4 IGFLR1 PLXNB1 MC1R ZNF318 ZNF550 ING4 WRAP53 MYO9B HECTD1 MTMR3 RHPN1 ARHGAP4 HLA-E CEP170 POMT1 BBS2 DMTF1 NAA38 PFKM HSF4 ADGRG6 NDOR1 ACADVL JUP EME2 POLD1 GPAA1 TAF1A CD55 MEF2B MAPDA LMBR1 ACBD4 STX4 ZNG1F NLRX1 C21orf58 GBA2 CSNK1D FLOT1 STK25 SKIC2 CSNK1E HNRNPL PYCR2 SLC5A6 HPS3 RPRD1A CCS ZWINT TROAP RABL6 UBA52 MICAL1 TTLL4 CCDC107 ENTPD6 RBM45 ZNF707 ANKHD1-EIF4EBP3 PALD1 ASIC3 ARFGAP2 DHX8 KNTC1 ENKD1 BRIP1 ZNF383 MRPS22 ZNG1B ZNRF1 NEURL4 SLC33A2 ORMDL3 SLC75A1 GHDC TSC2 FBXW7 RPS17 ZNF266 ATAT1 ATP5F1E IPO4 IGHMBP2 SCML1 MAT2A HAUS5 DDX39A PLEKHA7 CSTPP1 NRBP2 VPS13D TRNT1 CLK1 WSB1 SLC30A3 PARP1 MITD1 SLC35F5 LTB4R2 RPS6KB2 TTC36 CDK5RAP3 ASPM WDR73 OS9 CTNNBIP1 RABL2B ZRANB2 NPHP4 BLZF1 DCAF4 UPF3A SCAND1 TMEM25 CCDC136 MAP3K6 DNAH14 DYNC2I2 NISCH RCCD1 ROBO3 EIF4A2 BORCS8 FUBP1 TIMM50 RPL13A XRN1 RNASEH2A NPEPL1 L3HYPDH COQ6 DLX4 BRD2 TRMT2A DDX52 SSB VPS13B SCLY FCSK KIF7 AARSD1 NOP9 C17orf58 RFX5 WDR90 DOK3 KRIT1 STUB1 AMDHD2 CCDC142 SPAG9 BLTP2 CYTH2 CRELD2 ATG9A SMC4 ZNF576 ACAD8 LTB4R MCM3AP ZNG1E B4GALNT4 SRRM2 ISOC2 ARHGDIA MBD1 CAD DERL3 TARBP1 MADD STING1 PPM1M RMND5B ARSA GPATCH4 RDH5 IAH1 C19orf25 ANKHD1 HINT2 TUBE1 GORASP1 PIGO RPL36 TONSL AP1G2 HCFC1 SMPD2 DUS4L MTA2 GEN1 CNOT3 FRA10AC1 WASHC4 HINFP CR2 RFNG FDPS THUMPD2 SGSM3 SLC37A4 SULT1A3 ABHD11 TOR2A NAPRT SCRN2 ERCC3 ZNF26 NT5C NPHP3 TRAIP ULK3 CAPN7 SPSB3 FBXL6 MBD4 POT1 XRCC6 LAMB2 MED24 SLC39A7 THYN1 TCP11L1 TMEM132A GALT TEPSIN LARGE2 SUGP2 ZNF251 ARHGEF17 CHDH OSBP2 GIGYF1 SLC7A6 ARMCX3 DALRD3 METTL25B FGFR3 DPH2 EEF1B2 MLLT6 ALG9 RPL28 POLR2C SLX1A NME3 EIF2B5 DECR2 CAPN15 C15orf40 RBM3 ARHGAP32 HACL2 DENND4B ACOT9 MSTO1 FLII PMPCB HMOX2 ANAPC11 DDX41 RREB1 CDC16 ARMC5 EGFL8 TXNDC15 GPR153 CUL9 LZTR1 AADAT HDAC10 GGCX COL25A1 PAXX MIB2 GSDMB SDR39U1 B4GALT7 TTC14 H6PD TCP1 FDXR TLCD5 CORO1A XRRA1 ARPC1B SLC25A39 AACS SUN1 TM7SF2 RPS15 BTNL9 LRP3 FBXW5 WDR62 TMTC4 PSMD9 GLG1 ERAL1 CEP170B SMIM7 RPS6KL1 SRRM1 JMJD7 TRIM16 CENPT CHTF18 INTS2 ZNF566 CALCOCO1 NAA10 ATXN2L TCEA2 THOC2 NPB MAN2C1 EEF2K NOP2 CFAP251 WHR1 NUP85 MAP2K7 UCK1 LRRC14 WDR11 TNFRSF1A TAF1C PTGR2 KRABD3 DEK STARD3 GLS EED NBEAL2 C6orf141 LRRCC1 RASSF7 CCDC57 GFUS PDCD2 MEGF8 VPS13A COQ8B HIRIP3 SPIN2B NFATC4 PITPNM1 ICAM5 HDAC7 ABCD4 LTO1 POP5 HEMK1 CELSR2 MPST BORCS8-MEF2B ETHE1 PTOV1 PRPF39 SCARB1 WDR91 PGGHG NECAB3 NDUFA10 RAB3GAP1 CSPG4 C1orf198 ACSF2 TMEM94 RESF1 SAC3D1 TYK2 RTL5 HERC2 CZIB STRADA MAPK12 PKD1 CEP164 PSMD2 NME4 ALKBH6 MTX1 CNOT11 CCHCR1 PFDN6 LPCAT3 ACTR1B PLD3 METTL26 PTPRM SHPRH CSDC2 NIT1 CXCL16 SACK1H UNKL MRPL55 AKT1 DFFA PLSCR3 CASKIN2 YIPF3 ACAP3 PSMB4 UFD1 DCXR PIEZO1 NFX1 NHSL3 ISYNA1 ELP5 SLX4 RHOT2 SH2B1 QRICH1 PAN2 NDUFS2 GATD1 CTDSPL RPS25

Column: mmc2.xlsx-Sheet1-Unnamed_37
Genes (370): HYCC1 EIF3D GUSB MAPKAP1 PIEZO1 THOC2 RBM10 FIS1 PTK2 STOML1 QRICH1 RWDD3 PALD1 FBXO44 ARHGEF28 ZMIZ2 TAS2R31 CARD8 CUZD1 SMPDL3A NUMA1 MED16 TAS2R20 ATAD3B SRRM2 NDE1 LSS SAMD4B KLHL20 CLIP4 SCRIB DHDDS NPIPB5 NEXN LETMD1 MTERF4 ZNF267 ZNF480 DDX39B FBXW7 ZNF76 TCF25 ARHGAP39 OCRL ABHD17A EIF3K DDHD1 LRP8 PIGQ CS ACAD9 RPGRIP1L PLCG1 SELENOP PXN PLEKHB2 NDUFC1 GCSH HNRNPH1 EEF2K TENM3 UPF3B ZNF142 C8orf82 DDX42 MCOLN2 COQ6 CHID1 CCDC25 ZNF445 ALDH16A1 FLNB PGF IGFLR1 NOVA1 KIAA1217 WHR1 HNRNPL ABI1 RESF1 PAK4 ZNF577 CCDC57 ZUP1 BLOC1S1 BTBD3 TMEM67 CGREF1 LAS1L CEP41 RAD17 NCSTN SLC12A4 SPNS1 HDAC10 AP4B1 NDOR1 PPM1H SLC25A48 THTPA GAK MPI C1orf159 THYN1 KLHL24 PODXL BRSK2 FAM219B FGFR2 PSTK ERCC3 AMOT SLMAP ZNF561 PIGN SYNDIG1 RBSN DUS2 GPN3 THUMPD2 CARS2 GBA2 PCK2 EIF2B5 SMC6 ASRGL1 PIGP ARMC6 FAM24B REX1BD SLC24A1 DZIP1 ARPC4-TTLL3 TAS2R50 DESI1 CDK10 AAAS NSD2 LOXL2 MBOAT7 CLDN15 ATRX UACA DCTD TMPRSS3 TRA2A ZEB2 BECN1 TTC33 SLC25A23 WDR90 RBBP4 ARMC10 ADCY3 ERMP1 POFUT2 MKRN2 SPAG9 AKIP1 TMUB2 ENTPD4 NGLY1 NUDT7 ATP7B ADGRG6 CNN2 CAPRIN2 ITGB1BP1 CLK2 CHDH ZBTB1 UBE2D3 FAM124A C1orf52 TNRC18 EFHD2 SPATS2 TEDC1 DPH7 SPATA18 TBC1D23 SLC10A7 MIA3 ENTREP3 ZNF419 DNAJC5 POGZ CDIP1 EIF4G1 ZNF384 BLZF1 ZBTB21 ZNF839 MPPE1 PLK4 TPP2 ARPIN-AP3S2 FMNL1 RABEPK MPHOSPH9 RGMA LRRC37B BCL2L12 CLSTN1 TAF1A CSNK1D TTLL11 DDX19B ATG9A DIP2C ACIN1 ZNF846 REXO2 LRRC23 PRKDC DCLRE1B TEX30 ARPC4 TBX18 NPIPA6 CERCAM MOCS1 NUP50 TAS2R19 ZNF440 ZNG1C TRPC1 ANKRD29 SIGIRR SLC46A1 PAN2 SERGEF FAM3A AHI1 TMEM219 ICMT GALNT6 FYRD1 RBBP9 ESPL1 CDCA3 MFGE8 AFTPH PLD3 CADM1 LARP1 MR1 ABCB6 TOGARAM1 PRMT2 CFAP68 FXR1 HM13 PARPBP APH1A DOCK11 IFT80 CAPN10 ZDHHC3 ZNF772 ZNF692 NCAPH2 CDC42SE1 LARGE2 ZNF711 BAZ1A FAHD2A U2AF1L4 SNX19 STING1 ALG3 UHRF2 DCAF8 MBD1 ATL2 ARFIP1 JADE2 ANTKMT NEMP1 TTYH3 ISYNA1 LRRFIP2 MYL6 NOLC1 PON2 SPOUT1 NTPCR RFESD CRAMP1 HPS5 SEPTIN6 UBOX5 DDB2 KDM2A ZC3H11A FMR1 ZNF714 RAB40B KIF23 ABCD4 SUGP2 ZRANB2 GALNT11 EIF4E2 RAB40C SETDB2 MARK3 MKS1 EMG1 D2HGDH PKN2 ODF2 SETD4 C20orf96 RNH1 KIF26A TARBP2 CDADC1 SLIT2 UEVLD ADARB1 EEF1D TXNDC11 BABAM1 NUP98 ZSCAN23 HSD17B10 MYO5A CHD3 ZBTB34 OCEL1 MAPK12 PRR4 FBXW11 POGK FBXO22 INTS11 ZNF880 ZNF195 ZBED6 SLC33A2 RFFL TOM1L2 VPS29 CNPY2 PPIL6 R3HDM1 DMTF1 MAMDC4 BRD1 MSLN SPEN JOSD2 PPM1K NSFL1C ATP6V0A1 STK25 AP3S2 CEP95 KIAA0232 PNPLA8 ECHDC2 ZNF883 SLCO3A1 TMEM175 SCML2 LTBP4 C9orf85 DGLUCY PTPRS

Column: mmc2.xlsx-Sheet1-Unnamed_38
Genes (367): FLNB HSD17B10 BRSK2 SLC10A7 TCF25 CDADC1 LRRC37B U2AF1L4 MAPKAP1 BABAM1 NPIPB3 SYNDIG1 CNPY2 LARP1 PXN YBX2 UBE2D3 CGREF1 FXR1 ZNF267 MFGE8 DGLUCY ESPL1 REXO2 CRAMP1 ZNF419 NUP50 PLEKHB2 RWDD3 CCDC25 NUDT7 PTPRS ZNF692 ARHGAP39 ACIN1 KIAA0232 ZNF839 CLK2 SCRIB TBC1D23 EIF3D ZNF76 FAM24B ISYNA1 ZUP1 SMPDL3A CSNK1D ZBTB1 NGLY1 ZNF480 RBBP9 DCAF8 PLD3 ZNF561 ATRX KLHL24 HM13 THOC2 NDE1 BTBD3 ADARB1 AFTPH PARPBP CLIP4 LRP8 RABEPK TAS2R50 MIA3 STING1 SLC25A48 AMOT HDAC10 INTS11 TAF1A MYO5A RAD17 MPPE1 ATAD3B UEVLD KIF23 PIGN ERCC3 SETDB2 PRMT2 NDOR1 PIGQ LOXL2 CCDC57 PAN2 RESF1 LTBP4 PLK4 GCSH ARFIP1 ZEB2 FYRD1 PPIL6 TXNDC11 AAAS MAPK12 NUMA1 ZBTB21 SMC6 POGK TTYH3 MBOAT7 FBXW11 GALNT6 CEP95 ZNF880 FBXO44 PPM1H SLC46A1 ABCD4 PON2 HYCC1 LETMD1 RGMA FBXW7 DDHD1 TARBP2 RBSN CAPN10 DUS2 PSTK REX1BD CLDN15 NOVA1 CDCA3 C9orf85 RPGRIP1L MTERF4 FAM3A OCEL1 ZNF577 ZSCAN23 MED16 WDR90 ZNF714 ITGB1BP1 MAMDC4 KDM2A LRRFIP2 PNPLA8 GUSB COQ6 C8orf82 CUZD1 SETD4 ARPC4-TTLL3 BLZF1 DZIP1 FBXO22 VPS29 C20orf96 MYL6 WHR1 TMEM67 EEF1D NEXN NSD2 MR1 THUMPD2 NSFL1C RBM10 PIEZO1 ARMC6 CERCAM RBBP4 CFAP68 POGZ MKS1 MPI ACAD9 HNRNPH1 UBOX5 EMG1 THYN1 NTPCR LRRC23 FAM219B EEF2K MPHOSPH9 CDC42SE1 POFUT2 JOSD2 KLHL20 PGF ICMT CHID1 DNAJC5 ADCY3 PODXL IFT80 SPNS1 TAS2R31 ATP7B CHDH ZMIZ2 SAMD4B FMNL1 EIF2B5 DDX39B GALNT11 ATP6V0A1 TTC33 RFFL ZNF440 AP3S2 ARMC10 TMUB2 TNRC18 CADM1 ERMP1 KIAA1217 RNH1 UACA ABCB6 EIF4G1 ZBED6 HNRNPL UHRF2 C1orf159 TOM1L2 ARPC4 GAK OCRL DESI1 ANKRD29 PPM1K CDK10 FGFR2 EFHD2 STOML1 SELENOP LARGE2 DDX19B DIP2C NDUFC1 MKRN2 EIF4E2 NCAPH2 ASRGL1 TRPC1 SIGIRR SPOUT1 NEMP1 CDIP1 MARK3 AKIP1 PCK2 EIF3K SLC33A2 ALG3 SLIT2 TRA2A CS SPAG9 ALDH16A1 TAS2R19 FAM124A STK25 SPATS2 ENTPD4 SLC12A4 CARS2 TOGARAM1 IGFLR1 DMTF1 SPEN NOLC1 DHDDS CARD8 PLCG1 MSLN BECN1 GPN3 DDB2 UPF3B PRKDC ARPIN-AP3S2 ADGRG6 TBX18 RAB40B KIF26A FMR1 DCTD TMPRSS3 TAS2R14 D2HGDH LAS1L PRR4 ZNF711 ODF2 SLC25A23 BCL2L12 SLCO3A1 DCLRE1B CEP41 APH1A ECHDC2 CHD3 ZNF384 THTPA LSS TEDC1 BRD1 AHI1 C1orf52 MOCS1 JADE2 ZC3H11A ABHD17A ZNF142 ANTKMT ZBTB34 BAZ1A PAK4 MBD1 TMEM219 FAHD2A PIGP SPATA18 SLMAP PTK2 DOCK11 HPS5 NUP98 TEX30 SERGEF ZNF846 SRRM2 FIS1 ZNF772 AP4B1 ENTREP3 ZNF445 GBA2 SLC24A1 ZNF883 SNX19 CAPRIN2 PALD1 ZRANB2 RFESD DPH7 ZNF195 ATL2 DDX42 TMEM175 SUGP2 ATG9A SCML2 TPP2 CNN2 PKN2 TTLL11 R3HDM1 NCSTN TAS2R20 ABI1 RAB40C CLSTN1 QRICH1 MCOLN2 BLOC1S1 ZDHHC3

Column: mmc3.xlsx-Sheet1-Unnamed_5
Genes (83): ZC4H2 CERCAM MAP4K4 EP400 FAM219B ZNF180 IGDCC4 PTPN6 RNF167 FBXO3 PEX19 FCSK MED24 SLC67A2 BBS2 ZNF839 RNFT2 ZNF227 ERCC2 HSD17B6 SELENOW SNF8 EXO1 ATAT1 ATG13 GFUS FOXRED1 OGFOD2 ZNF462 ANAPC2 KAZALD1 SPAG9 DNAJC4 ANKRD34B IPPK C14orf93 CSKMT IMMT IGFLR1 SLC27A3 KLHL22 FRMPD4 UCK1 ZNF286A ITGB1BP1 CYB561D2 ZFP41 NTPCR HMBOX1 IP6K2 CRTC3 TACC2 FNBP4 ALG10B ALG3 MINDY1 SLC35A2 NDOR1 CDK18 TRIM41 CENPT ATXN2 PRPF4 PRR15 DCAF8 RNASEK GCDH MRPL55 ZGPAT CTNNB1 PHTF1 SRRT MBD1 COA1 PGPEP1 ARMCX3 PLPP5 HINFP INAVA DDX39B GLI4 FAM193B BTN3A3

Column: mmc3.xlsx-Sheet1-Unnamed_6
Genes (87): GCDH NDOR1 BACC1 HMBOX1 SELENOW SNF8 KLHL22 FBXO3 SLC27A3 PTPN6 CYB561D2 MAP4K4 ATAT1 RNASEK NTPCR IGDCC4 PEX19 INAVA FCSK ZNF462 HSD17B6 GLI4 BTN3A3 ZNF180 ATG13 DDX39B GPHRB FNBP4 RNFT2 SLC35A2 BBS2 COA1 CDK18 SYNRG ALG10B MBD1 ZFP41 UCK1 ZC4H2 CERCAM SPAG9 ARMCX3 C14orf93 PRR15 RNF167 ATXN2 ZNF839 FAM193B IGFLR1 EP400 ITGB1BP1 ANKRD34B SRRT SLC67A2 MED24 CSKMT MRPL55 FAM219B ERCC2 MAGIX CENPT PHTF1 ZNF227 CRTC3 IPPK ZNF286A PLPP5 PRPF4 PGPEP1 ALG3 FRMPD4 DNAJC4 MINDY1 GFUS TRIM41 HINFP KAZALD1 ZGPAT IMMT FOXRED1 DCAF8 OGFOD2 EXO1 TACC2 ANAPC2 IP6K2 CTNNB1

Column: mmc3.xlsx-Sheet1-Unnamed_13
Genes (109): LAMA1 SH3RF2 C5orf22 ZNF382 FAM110A CCDC82 DOHH PRMT5 SOCS5 MXD3 NOL8 OSGEPL1 FAAP100 ZNF569 ZNF570 APEX1 EPHA4 MRPL55 CDNF PDK3 INTS12 TM7SF2 SMIM7 ZNF853 ADPRM AP2B1 VRK2 BCL2L1 BIRC6 ZNF397 MDP1 CDK18 ZBTB45 CCAR1 MORC2 NEDD8-MDP1 YBEY AFDN NCKIPSD PDP2 ANKRD6 TSPAN17 LUC7L IARS1 JPH4 TRAK1 MTARC2 IL15 RNFT1 TCF7L2 CCDC14 ZNF277 AP5M1 INSIG1 PLEKHA1 TKFC BCS1L PLPP5 C19orf81 NCBP2 H2BC11 NDUFAF1 ZNF607 IKBKB COPB1 RSRC1 RAB15 NAGK IP6K2 RBBP4 NT5C SLC35G1 HELQ TESK1 ZNF3 COPS5 RBBP8 TM9SF1 RELL2 SNX19 NUDT7 FASTK TBKBP1 CCDC32 MRPS11 AP1G2 MTRFR TCP11L1 PSMD9 OCIAD1 POLD2 ZNF75D SRSF2 FAM120AOS MFSD11 NAA60 ZNF180 ZBED11 ATXN2L SNUPN TAFAZZIN CHMP4A BAG1 RAB24 CFAP251 CEP63 ALMS1 FAHD2A OSBPL9

Column: mmc3.xlsx-Sheet1-Unnamed_14
Genes (108): CCAR1 IL15 IP6K2 RNFT1 NCBP2 CHMP4A CCDC32 AP1G2 ZNF397 SNUPN TM9SF1 JPH4 PSMD9 RAB15 CCDC14 NAA60 ZBTB45 TM7SF2 SH3RF2 TCF7L2 NT5C ZNF569 OSGEPL1 PRMT5 SRSF2 MDP1 NOL8 POLD2 NEDD8-MDP1 ZNF853 EPHA4 MORC2 OSBPL9 PDP2 MFSD11 ALMS1 HELQ MXD3 FASTK BAG1 TESK1 PDK3 COPS5 LAMA1 NCKIPSD BCS1L TCP11L1 FAM110A RAB24 OCIAD1 ZNF3 LUC7L ZNF570 CEP63 H2BC11 TRAK1 INSIG1 BCL2L1 IQCJ-SCHIP1 CDNF NUDT7 SOCS5 ATXN2L VRK2 C5orf22 TKFC AP2B1 ZNF277 MRPL55 DOHH TSPAN17 PLPP5 CDK18 APEX1 MRPS11 MTRFR CCDC82 ANKRD6 RSRC1 ZNF75D FAHD2A TBKBP1 BIRC6 FAAP100 ADPRM ZNF607 RBBP8 CFAP251 RBBP4 RELL2 NAGK AP5M1 YBEY ZNF180 ZNF382 ZBED11 NDUFAF1 C19orf81 FAM120AOS IKBKB AFDN COPB1 SLC35G1 SMIM7 INTS12 PLEKHA1 IARS1 SNX19

Column: mmc3.xlsx-Sheet1-Unnamed_21; mmc3.xlsx-Sheet1-Unnamed_22
Genes (34): DENND10 STX16 TBC1D1 ZNF3 THRAP3 MBNL1 TAF1C IP6K2 BNC2 ASB1 RHBDD3 MAP4K4 PSME3IP1 ACTMAP TIMM50 DNAJC24 NAP1L1 COA1 RPS6KB1 ZNF43 GALNT11 RPAIN MRPL52 RBM39 FBXL4 NUBP1 CS KLHL22 SLC38A9 POMT1 ELMOD3 LETMD1 RFC2 ARMC8

Column: mmc3.xlsx-Sheet1-Unnamed_29
Genes (234): DCXR DCAF11 DENND10 GMPR2 APEX1 REV1 HDAC7 SLC27A3 PSMA4 RNPC3 FDPS ANTKMT KRTCAP2 ANKRD34B ORMDL3 BTNL9 VAMP4 SNAPIN COQ9 PHF8 DNAH14 GPATCH4 CSTPP1 TM7SF2 HINFP UBP1 POGZ SLC38A2 RIC3 DERL3 OS9 MORF4L1 PTOV1 ATP5MC3 ITGB1BP1 NGDN SIRT7 ZNF879 TOP3B CYTH2 KIF5A TMTC4 GHDC ZNF181 SLC61A1 RPS3 ZNF550 DFFA CTNNB1 IDS SGSH KATNB1 CNDP2 NPRL2 KLHDC9 ANAPC7 MTUS1 MEX3D IP6K2 ASXL1 ERMAP MLH3 EIF2B4 SMIM7 CSRP1 ZNF738 IGFLR1 PPIL2 FAM234B ARMCX3 ATG3 SLC35B1 C19orf47 ARL16 ATXN2L PFDN6 MIIP DAB2IP EIF3F POLR2I PEX5 E2F4 DAZAP1 RNF6 IRX3 SLX4 HMG20B SPIN2B BSN SLC25A27 KLHL17 PAN2 TRO COQ8B HNRNPA3 CAMK2D ACADVL AP1G2 CCNL2 WDR13 ALKBH6 B9D1 SETD5 HERC2 F12 PHF21A LAMB2 SH2D3A LAMA1 XRCC6 RCCD1 RPS15A EIF2B5 CTU2 KRI1 CDK5RAP3 SSR4 MED24 AADAT MCF2L WBP1 PGAP2 ACOT9 ALG9 SMC4 CERCAM ZDHHC23 FLT4 SGSM3 SKIC2 NIT1 REC8 PIAS3 ARPC5L DMKN PTGES3L-AARSD1 CEP170 FBXO3 METRN FAM86B1 MRPL55 TP53BP1 OTUD1 PLOD2 BCL2L11 POLD1 LIMD2 GUK1 NPHP3 RPRD1A INO80B VMA12 AAAS FOXRED1 MSLN DCTN3 THTPA RPS25 AFDN CSDC2 GBA2 PLSCR3 U2AF1L4 DDX20 HDAC8 TMEM94 ATAT1 MINDY1 NUCLEOLIN NDUFA10 STX10 PAPOLA PSMD2 ZNF704 ERCC3 HNRNPH1 MXD3 BBS2 CENPT PIGO AP3B2 FCSK THOC2 HAUS5 CIAO3 RFX5 RFNG ING5 C15orf40 ZXDC VPS13D PTTG1 URM1 RPS18 DUSP18 FAM111A RIN3 ABCD4 PLEKHA7 TMEM98 ATP5F1E HYI RREB1 CUL9 RPS6KB2 MIB2 USP21 RANGRF CAPN7 TEPSIN RDH5 SNF8 NECAB3 VPS13B TMEM86B ZNF677 TTC31 RPL4 WDR11 RAB24 ACAD11 WSB1 COPS8 NHSL3 FLCN VPS28 FBXL6 PPP1R35 FAHD2A GSDMB HDGFL2 HCFC1R1 STRBP DALRD3

Column: mmc3.xlsx-Sheet1-Unnamed_30
Genes (234): ARMCX3 PTOV1 KATNB1 OTUD1 POLD1 FCSK COPS8 HDAC8 DERL3 DFFA CDK5RAP3 ATP5F1E RPS6KB2 ALG9 ARPC5L ERCC3 TMEM86B KLHDC9 TEPSIN LIMD2 PAN2 DNAH14 NPRL2 GSDMB FDPS RAB24 PHF8 RPS15A AP1G2 C15orf40 INO80B ABCD4 E2F4 HNRNPH1 HMG20B PLOD2 CAMK2D ATG3 EIF2B5 RFX5 ALKBH6 ATXN2L HYI MRPL55 RANGRF ITGB1BP1 SLC61A1 KRI1 MSLN ZNF181 ORMDL3 CYTH2 DAB2IP STX10 RDH5 NUCLEOLIN REV1 BSN CERCAM PIAS3 SNF8 BBS2 ACOT9 VPS13D PSMA4 NHSL3 DDX52 ZNF550 ASXL1 RPL4 CENPT MED24 PLEKHA7 TRO WDR11 FAHD2A CEP170 CUL9 RNF6 FBXO3 TP53BP1 MCF2L IGFLR1 TMTC4 MINDY1 ACAD11 BCL2L11 SLC27A3 MLH3 HAUS5 SSR4 DCTN3 ING5 PSMD2 MXD3 SIRT7 PPP1R35 DAZAP1 PGAP2 POLR2I CTNNB1 IP6K2 AADAT EIF2B4 OS9 FAM86B1 GPATCH4 HDAC7 GMPR2 NDUFA10 CAPN7 FAM111A VPS28 TMEM94 URM1 THOC2 WSB1 ATAT1 VAMP4 AFDN ZNF704 SLC38A2 SNAPIN THTPA DENND10 SKIC2 U2AF1L4 PAPOLA RREB1 RIN3 VPS13B FLCN ZXDC C19orf47 PTTG1 WDR13 SLC25A27 DCAF11 COQ9 POGZ AARSD1 LAMA1 FLT4 PPIL2 RFNG SGSM3 HCFC1R1 HNRNPA3 TM7SF2 SLX4 IDS ANAPC7 TTC31 RPS3 RPS18 ARL16 KRTCAP2 SGSH USP21 ZNF677 FAM234B NECAB3 DDX20 MTUS1 MIIP VMA12 DCXR SMC4 DALRD3 DUSP18 RNPC3 SMIM7 CTU2 ZNF879 FBXL6 MORF4L1 KIF5A LAMB2 GBA2 GHDC ANKRD34B RIC3 NIT1 KLHL17 SH2D3A METRN TOP3B ACADVL COQ8B REC8 AAAS RPS25 SETD5 CCNL2 MIB2 IRX3 CSDC2 XRCC6 PIGO EIF3F CNDP2 RPRD1A SPIN2B ANTKMT PHF21A WBP1 B9D1 NPHP3 CSTPP1 STRBP SLC35B1 CSRP1 HERC2 F12 BTNL9 APEX1 CIAO3 HINFP MEX3D GUK1 PLSCR3 UBP1 PFDN6 FOXRED1 ATP5MC3 DMKN NGDN AP3B2 ERMAP ZDHHC23 ZNF738 TMEM98 PEX5 RCCD1

Column: mmc3.xlsx-Sheet1-Unnamed_37
Genes (280): TM7SF2 GPS1 FLVCR1 TSC22D2 AP4B1 EEF1D PLEKHB2 UNK PYGL HNRNPL SPAG9 TRIM68 DIAPH3 ZNF808 ABI1 GPATCH4 TCF25 UBXN2B GAPVD1 MRPL52 METTL21A EMG1 STARD3NL C6orf141 ANKRD10 BTN3A3 HNRNPH1 NFKBIA AGPAT4 POGZ ZNF548 SESN3 RNPS1 MCM6 IL17RC PCBP2 TRIM73 DHRS4 MAGED1 KDM6A ARMC8 DNASE1L1 SMPDL3A F11R ANTKMT SCRIB RIF1 FAM86B1 SULF2 DYRK1A QRICH1 GALNT11 ZDHHC16 NCAPG2 CSNK1D CRAT KLC1 TMPRSS3 VPS37A LRRC37B ZCCHC10 PI4KB SCAF8 NREP ATL2 CANT1 DENND10 MRPL3 MAP4K4 PLEKHO1 ZMYND8 NSD2 AGFG2 LTBP1 CDADC1 FDFT1 PHF21A NUDT7 PLCB4 CAPN10 HERC4 ZNF195 FIS1 ABCB6 TOP3A MKRN2 DGKH CEP44 MED15 PPM1H DNAJC24 UEVLD VSTM2B MRPL33 KIF9 TFDP1 SORBS1 ITGA6 MRPL55 ZNF43 TMEM131 TBX18 SLC25A10 MEF2C ATXN2 ZSCAN31 FMNL2 ZNF138 APH1A ST3GAL3 IP6K2 GSTA4 NCAPH CMC2 RBM23 HSD17B10 MARCHF7 RPGRIP1L RBM12 IMPA1 PLEKHA1 CLIP4 KIAA1217 WARS1 COA8 ALG3 SLC66A2 ITGB1BP1 PPP3CB LDLRAD4 MSLN C1orf159 APBB2 FEZ2 ANKRD29 NELFA KLHL8 IL17RB RNF34 PALD1 NBAS CALML4 BABAM2 ZNF600 UROS ACER2 PRKDC TSG101 FMR1 PPP2R5C DENND1A RBCK1 IRAK4 VCF1 BOD1L1 ANGEL1 ANKRD36C STX16 ULK3 GOLGA4 RPAIN PSTK RICTOR ATAD3B SNCAIP FBXL4 MKNK2 PPP4C FANCL UFD1 RBBP4 TBCEL GALK2 ZNF652 ELMOD3 NRDC RBM4B SHARPIN RNF150 TULP4 HSPD1 MYB PRKAR1A OSBPL10 ATG9A C8orf82 SIRT6 DOCK11 GOLIM4 NOTCH2 TSPAN4 PKN2 ATP13A3 DUS4L USP48 GUSB ATG13 KLHL7 FBXO44 MPHOSPH9 CENPS EXO1 MAPK9 ZNF655 LARP1 GABPB2 DEDD2 MAPKAP1 R3HDM1 NDRG2 AK2 LPL FAHD2A ALDH1A2 ARHGAP39 PTBP2 GGA3 ERI3 TMUB2 SIGIRR CMC1 PGS1 FAM107B ZDHHC21 MTHFD2L CS NAP1L4 SUGP2 TMEM62 CORT PODXL CEP250 ZNF714 SLC43A1 TMEM98 PRMT1 METTL26 DUS2 TSTD1 ZFYVE27 CENPS-CORT HYCC1 HIBCH MTIF2 ZNF197 HSF4 TAF1A RGPD5 SPECC1L VTI1B ARMC6 H2AZ2 SH3RF2 RBM18 B4GALT4 ZBTB21 MPPE1 SLC25A29 PHF20 SLMAP TTLL7 ATRX CCNDBP1 NFS1 ZNF839 SLC44A2 AHI1 CYB5R5 CDK5RAP2 RBBP9 MCF2L KLHL20 RIMS2 PON2 SLIT2 CPNE1 TMEM168 ARL6 MPI FBXW11

Column: mmc3.xlsx-Sheet1-Unnamed_38
Genes (280): GUSB PALD1 CENPS-CORT RBBP4 MRPL33 HIBCH F11R KIF9 QRICH1 ZNF600 CALML4 SPECC1L AGFG2 CORT FAHD2A TM7SF2 ZNF548 NFS1 H2AZ2 METTL26 ATRX FAM156A ERI3 IRAK4 SLC66A2 SLC43A1 ANGEL1 SIGIRR STX16 RNF150 SHARPIN TCF25 ABCB6 TMEM168 MYB FDFT1 MKNK2 MTIF2 PLCB4 GAPVD1 NREP IL17RB B4GALT4 RIMS2 GALK2 MAGED1 FMR1 PYGL CEP44 GABPB2 TMEM98 MRPL55 HNRNPL DIAPH3 GPS1 RBM12 PSTK CLIP4 ZDHHC21 C6orf141 TBX18 KLHL20 NBAS C1orf159 ZNF195 CEP250 TFDP1 MRPL3 LRRC37B AK2 CS PHF21A NFKBIA RIF1 RNPS1 RNF34 AP4B1 LARP1 DNASE1L1 HERC4 ZBTB21 GGA3 TMUB2 MCM6 CDK5RAP2 PI4KB PPM1H SMPDL3A GOLGA4 WARS1 DENND1A TTLL7 HSF4 GOLIM4 DYRK1A ATG13 NAP1L4 APBB2 PHF20 FAM86B1 TBCEL MAPK9 DUS4L BOD1L1 FAM107B DUS2 RPAIN UFD1 NRDC ST3GAL3 ELMOD3 ANKRD10 DENND10 UEVLD FMNL2 ALDH1A2 KIAA1217 BTN3A3 TMEM131 TRIM68 SLIT2 FBXL4 RBM18 ZNF714 CAPN10 CDADC1 PPP4C DOCK11 MED15 TAF1A GSTA4 LDLRAD4 ZCCHC10 ITGB1BP1 MSLN SLC25A10 IP6K2 SH3RF2 CRAT CPNE1 TSPAN4 SUGP2 R3HDM1 ARMC6 ARHGAP39 TSTD1 LPL ZNF138 EEF1D AHI1 KLHL7 APH1A POGZ RBCK1 PKN2 ACER2 METTL21A KLHL8 STARD3NL TSC22D2 TMPRSS3 MPPE1 FIS1 TUBGCP5 ANTKMT DNAJC24 ARL6 PRMT1 ANKRD29 TMEM62 SLMAP MPHOSPH9 HSD17B10 SULF2 MRPL52 PRKDC PON2 TOP3A FBXO44 SPAG9 SORBS1 FLVCR1 MCF2L ZNF43 NUDT7 EXO1 SCRIB RICTOR VSTM2B ATAD3B COA8 BABAM2 EMG1 RGPD5 HSPD1 ATL2 MPI IL17RC TULP4 PODXL ATG9A TSG101 MEF2C AGPAT4 OSBPL10 NSD2 RBBP9 CMC2 CYB5R5 CCNDBP1 ANKRD36C PTBP2 ZFYVE27 SIRT6 SESN3 TRIM73 MTHFD2L RBM4B MAPKAP1 GALNT11 VCF1 ARMC8 HNRNPH1 PGS1 PLEKHA1 ZSCAN31 PLEKHO1 KLC1 C8orf82 ZNF197 GPATCH4 SCAF8 PLEKHB2 SLC44A2 ATXN2 ZDHHC16 SLC25A29 SNCAIP NCAPH NOTCH2 FEZ2 ZNF652 PPP2R5C ITGA6 HYCC1 USP48 ALG3 IMPA1 UNK ZNF655 ABI1 ULK3 KDM6A PPP3CB UROS ATP13A3 PRKAR1A FANCL NCAPG2 DGKH FBXW11 PCBP2 RPGRIP1L ZNF839 CANT1 MKRN2 LTBP1 UBXN2B DHRS4 ZNF808 NDRG2 VPS37A CMC1 CSNK1D RBM23 ZMYND8 VTI1B DEDD2 NELFA MAP4K4

Column: mmc4.xlsx-Sheet1-Unnamed_1
Genes (21): MBD1 IPPK HINFP ALG3 FCSK SLC27A3 ERCC2 RNFT2 MED24 PLPP5 SELENOW RNF167 C14orf93 BBS2 MINDY1 ATAT1 CSKMT GCDH FRMPD4 TACC2 FOXRED1

Column: mmc4.xlsx-Sheet1-Unnamed_4
Genes (24): ZBTB45 TSPAN17 CFAP251 ANKRD6 PRMT5 ZNF397 COPB1 SH3RF2 C5orf22 BIRC6 IKBKB CCDC82 NOL8 ATXN2L RBBP4 ZNF277 ZNF607 FAHD2A PSMD9 TRAK1 ALMS1 NCKIPSD NUDT7 SNX19

Column: mmc4.xlsx-Sheet1-Unnamed_10
Genes (79): BBS2 DERL3 POLD1 CENPT ALKBH6 DCXR ZNF550 ALG9 MSLN DDX52 OS9 RREB1 NDUFA10 HERC2 ANTKMT ABCD4 CSDC2 ERCC3 ARMCX3 ORMDL3 WSB1 ATXN2L TM7SF2 TMTC4 SKIC2 ATAT1 HAUS5 C15orf40 CSTPP1 XRCC6 RFX5 PSMD2 BSN ACAD11 MIB2 NHSL3 COQ8B PIGO AARSD1 FDPS GHDC RPS6KB2 DFFA NPHP3 VPS13B RPRD1A SPIN2B FAHD2A PAN2 PTOV1 HINFP SMC4 PLEKHA7 DNAH14 ACADVL RANGRF PPIL2 CAPN7 VPS13D PFDN6 LAMB2 SMIM7 GSDMB CYTH2 NECAB3 CUL9 ATP5F1E NUCLEOLIN AADAT HDAC7 NIT1 CEP170 GBA2 ACOT9 WDR11 SLX4 EIF2B5 DALRD3 RFNG

Column: mmc4.xlsx-Sheet1-Unnamed_13
Genes (66): LARP1 UEVLD HNRNPL C1orf159 FAHD2A SLIT2 RBBP9 SCRIB SPAG9 HSD17B10 LRRC37B ATRX FIS1 C8orf82 DUS2 PON2 ANTKMT ARMC6 POGZ MSLN PSTK MAPKAP1 KLHL20 GALNT11 RBBP4 MKRN2 TMPRSS3 FMR1 AP4B1 CS MPHOSPH9 HNRNPH1 ANKRD29 MPPE1 CLIP4 TCF25 PODXL ZNF714 PLEKHB2 ATG9A CDADC1 NUDT7 FBXO44 EMG1 ABI1 PALD1 TAF1A TBX18 SIGIRR SMPDL3A ZBTB21 APH1A ZNF839 ARHGAP39 ATAD3B PPM1H PKN2 DOCK11 HYCC1 ALG3 PRKDC R3HDM1 MPI QRICH1 ATL2 ABCB6
